Paper: PMC4226972
Source: Rummagene, which extracts columns of genes from supplementary tables. Genes are given as human symbols even where the study used another organism, and not in the table's order.

Column: bcr3691.nxml--Gene
Caption: as growth, proliferation and apoptosis [27]. Utilizing an independent cohort of 410 patients (cohort **3**)  Proteins altered with PRDX1 protein expression in cohort 3 after stratification into the ER-positive cohortPRDX1CLDN7ESR1MAPK1 MAPK3COL6A1HSPA1A
Genes (5): CLDN7, PRDX1, HSPA1A, ESR1, COL6A1
